Paper: PMC7454630
Source: Rummagene, which extracts columns of genes from supplementary tables. Genes are given as human symbols even where the study used another organism, and not in the table's order.

Column: rbccv-35-04-0539.nxml--Abbreviations_acronyms_symbols
Caption: ADAALCAPABWGSCABGCADCHDCIFFRFUITA
Genes (6): CHDH, CAD, ADA, NDUFB6, VPS51, STK36
